Paper: PMC4974784
Source: Rummagene, which extracts columns of genes from supplementary tables. Genes are given as human symbols even where the study used another organism, and not in the table's order.

Column: 12864_2016_2864_MOESM2_ESM.xlsx-TableS1-Unnamed_5
Genes (121): ABCA13, ACADS, ACLY, ACTR2, ACY3, ADPRS, ALDH16A1, ANXA2, API5, APOA4, APOB, APOC1, APOE, ASPG, ATP1B1, BANF1, BKGD, BLVRB, BSND, CA2, CALHM2, CES2, CLEC10A, COPA, COPB1, CPSF6, CRYM, CS, CTNNA1, CTNNB1, CTSZ, DAO, DHRS11, DPYSL5, DRG1, ECI1, EIF4A3, EIF4B, EIF4G1, EIF5A, EIF5B, EPS8L2, ERP44, FGA, FLNA, FMNL3, GAPDH, GBE1, GCN1, GLOD4, GLRX, GLUL, GMFB, GSTO1, GSTT1, GSTT2B, GUCY1A2, GYS1, H2AX, HAAO, HBZ, HEBP2, HK2, IDH2, ITIH3, KHSRP, KRT16, LRRC8C, LYG2, MAT2A, MEFV, MPI, MST1, MTHFS, MVP, NACA, NDRG1, NECAP1, NT5DC2, OCM2, OXCT1, PAPSS1, PECR, PFDN4, PI4KB, PIN1, PLA2G4C, PLAA, PRDX2, PSMB11, PSMC4, RAB35, RBM4B, RPIA, RPL30, RPL36, RPS10, SCARB2, SCGN, SEC23A, SERPIND1, SHBG, SLC2A2, SNRNP200, SNRPD1, SNU13, SNX1, SORD, SPTBN1, TARS1, TDO2, TF, TRIM16, TTC38, TUBB4B, TXNL1, UROD, USP9X, VAT1, VTN, XPNPEP1
